Paper: PMC4828490
Source: Rummagene, which extracts columns of genes from supplementary tables. Genes are given as human symbols even where the study used another organism, and not in the table's order.

Column: 213_2015_Article_4087.nxml--Unnamed_0; 213_2015_Article_4087.nxml--Independent_factors
Caption: in the remission group (−8.34 ± 4.78) than in the nonremission group (−7.49 ± 1.**6**)  Relationship between changes in HAMD-17 score and TLRs at baselineStandardized coefficientsTLR1TLR2TLR3TLR4TLR5TLR6TLR7TLR8TLR9
Genes (9): TLR1 TLR2 TLR3 TLR4 TLR5 TLR6 TLR7 TLR8 TLR9
